Paper: PMC12045980 (part 1 of 3)
Source: Rummagene, which extracts columns of genes from supplementary tables. Genes are given as human symbols even where the study used another organism, and not in the table's order.

Column: 41467_2025_58128_MOESM4_ESM.xlsx-Supplementary_Data_2-Unnamed_15
Genes (1256): A2M ABCA7 ABCC2 ABHD3 ABI2 ABTB2 ACAD9 ACKR3 ACOT2 ACSL1 ACSM5 ACTA1 ACTB ACTN4 ACTR3 ACVRL1 ACY3 ADAM12 ADAM7 ADAMTS10 ADCY9 ADCYAP1R1 ADGRA1 ADGRB1 ADORA2A AGBL2 AGBL5 AGPAT4 AGRN AHR AIP AKAP5 AKT2 ALCAM ALDH2 ALDH7A1 ALK ALX1 AMBP ANGPTL6 ANKRD11 ANKRD28 ANKRD55 ANO8 ANO9 ANXA4 AOPEP AP2A2 AP3B1 APC APOB APOF AQP2 ARF4 ARFGEF1 ARFGEF2 ARG2 ARHGAP15 ARHGAP20 ARHGAP22 ARHGAP44 ARHGDIA ARL15 ARMC2 ARMH1 ASB18 ASIC2 ATG16L2 ATG2B ATL1 ATP5ME ATP6V1B1 ATP6V1C1 ATP8B3 ATP9B AUH B3GALNT2 B3GALT1 B3GLCT B4GALT5 BAG3 BAIAP2L1 BAIAP3 BBS10 BCAR3 BCL2L10 BCL9 BIRC6 BLOC1S4 BLTP3A BLVRA BMERB1 BMS1 BNC1 BNIP3L BOLA1 BPIFB2 BPIFB3 BRD10 BRINP2 BRSK1 BST2 BTNL2 BTNL9 C10orf120 C14orf132 C16orf78 C1orf146 C1orf159 C1orf87 C3orf52 C5orf58 C6orf89 C8A C8B CA3 CA7 CACHD1 CACNG4 CALCB CALM2 CAMK1G CAMSAP1 CAMTA1 CAPN12 CAPN13 CAVIN1 CAVIN2 CCDC116 CCDC144A CCDC177 CCDC190 CCDC27 CCDC40 CCDC57 CCL1 CCL11 CCL13 CCL16 CCL18 CCL2 CCL3 CCL7 CCL8 CCND1 CCND2 CCNP CCSAP CD226 CD27 CD300C CD52 CDC42BPG CDH12 CDH17 CDH3 CDK15 CDX1 CELF6 CELSR2 CEP104 CEP112 CFAP157 CFAP65 CFAP77 CFD CFTR CHADL CHCHD6 CHST1 CHST15 CHST6 CHST9 CHSY1 CILP2 CIMIP1 CIPC CKAP4 CLDN7 CLEC2B CLIC1 CLMP CLPB CLPTM1L CLRN3 CMYA5 CNOT1 CNPY1 CNTN2 COIL COL1A2 COL21A1 COL22A1 COL27A1 COL4A1 COL5A1 COL6A1 COMP CORO6 COX18 COX5B COX7C CPD CRACDL CRACR2A CRACR2B CRCT1 CREB5 CREG1 CRIP2 CRLF3 CROCC CRTAC1 CS CSMD1 CSMD2 CST1 CTCFL CTDSP2 CTNND2 CTTNBP2NL CUX2 CUZD1 CXADR CYP1B1 CYP26B1 CYP7B1 DAB1 DACT2 DCAF4L2 DCD DCLK3 DCLRE1A DCUN1D1 DCUN1D2 DDAH2 DDX55 DEAF1 DEF6 DENND11 DENND3 DENND6B DESI1 DGCR6L DGCR8 DGKQ DHRS7C DIP2C DIRAS3 DLD DLGAP4 DLST DLX5 DMRTB1 DNAAF5 DNER DOCK2 DOCK4 DRC11 DSCAML1 DUSP1 DUSP14 DUSP29 DUSP7 DVL1 DYNC1H1 DYRK4 DZIP1L EBF2 EBF3 EEIG1 EFCAB8 EGFL8 EGLN1 EHD4 EIF3H ELANE ELOVL3 ELOVL4 ELP6 EMB EPB41L4A EPCAM EPHA6 EPHA8 EPHB1 EPHX1 ERC2 ERI3 ERICH1 ESRP2 ESRRA ESRRB ESYT2 ESYT3 ETV6 EXOC3 EXOC3L2 EXTL3 F10 F2 F3 FAAP20 FADS3 FAH FAM107B FAM114A1 FAM167B FAM171A2 FAM174A FAM219A FAM228A FAM24B FAM53B FANK1 FAT3 FBF1 FBN1 FBRSL1 FBXL12 FBXL16 FBXL19 FBXO47 FGF11 FGF23 FGF4 FGF6 FGFBP1 FHOD1 FIG4 FKBP10 FKBP4 FLRT2 FMN1 FMN2 FMOD FN3KRP FNBP4 FNDC5 FNDC7 FNIP2 FOSL1 FOXA1 FOXF2 FOXH1 FOXI2 FOXJ3 FOXK1 FRG1 FRMD4A FRMD4B FRMD8 FUBP1 FURIN FUZ FYB2 FZD10 FZD5 FZD8 FZR1 G0S2 GAB4 GABBR2 GABRD GALM GALNT14 GALNT2 GALNT6 GALNT8 GALNT9 GAS7 GCFC2 GCNT2 GDF10 GDPD5 GFRA3 GGA2 GHRHR GJA4 GJB4 GJC2 GK GLCCI1 GLI2 GLI4 GLP1R GLP2R GMCL1 GMIP GML GNG2 GNL1 GP5 GPC2 GPC6 GPR151 GPR157 GPR176 GPR26 GPR39 GPS2 GPT GPX6 GRAMD1B GRAMD2A GREB1 GREB1L GRHL2 GRID1 GRID2 GRIK3 GRIN2D GRIP1 GRM4 GSC GSG1L GTF3A GTF3C1 GTF3C3 GTF3C6 H3-5 HAAO HAS1 HCN4 HDAC4 HECTD1 HELZ HERPUD2 HES1 HEXB HGS HHEX HIC2 HIPK4 HK3 HLX HMGN1 HNRNPH1 HOXA13 HOXA3 HOXA4 HOXA5 HOXA6 HOXA7 HOXA9 HOXB1 HOXB2 HOXB3 HOXB6 HOXD10 HS3ST3A1 HSD11B1 HSD11B2 HSD17B1 HSD17B14 HSPA2 HSPA4 HTR3B ICMT IDE IDO2 IER3 IFNGR2 IGF1R IGF2BP3 IGFBP5 IGSF21 IKZF1 IL22RA1 IL23A IL27 IL33R IMPACT INPP5A INSC IPO9 IQCF5 IQGAP2 IQGAP3 IQSEC1 IQSEC3 IRAK2 IRF6 IRF8 IRX3 IRX4 ISL1 ITGAD ITGAE ITGAX ITPR2 IVL IWS1 JAKMIP3 JARID2 JMY KATNB1 KATNBL1 KATNIP KCNC1 KCNG1 KCNJ12 KCNJ2 KCNK1 KCNN3 KCNS3 KCTD1 KDM4A KDM4B KDM7A KIAA1217 KIF19 KIF1B KIF21B KIF26B KIF6 KIRREL1 KLF17 KLHDC1 KLHDC2 KLHDC4 KLHDC7A KLHDC8A KLHL21 KLHL31 KLHL36 KLHL42 KNCN KNDC1 KPLCE KPRP KRT1 KRT2 KRT3 KRT4 KRT5 KRT6A KRT6B KRT6C KRT7 KRT71 KRT73 KRT74 KRT75 KRT76 KRT77 KRT78 KRT79 KRT81 KRT82 KRT83 KRT84 KRT85 KRT86 KRT9 KRTAP1-5 KRTAP9-2 KSR1 KSR2 KXD1 L3MBTL4 LAG3 LAMA5 LAMP3 LARS2 LCE1A LCE1B LCE1C LCE1D LCE1E LCE1F LCE2B LCE2D LCE3A LCE4A LCE5A LCE6A LCP2 LDLRAP1 LELP1 LEMD2 LGALS1 LGI3 LGI4 LHX2 LMAN1L LMAN2 LMNTD2 LMTK3 LMX1B LNX1 LOC728743 LOXL1 LPAR2 LPCAT1 LPCAT2 LPIN2 LRAT LRFN2 LRMDA LRP3 LRP5 LRRC49 LRRC55 LRRC74A LRRC8E LRRK1 LRRN4CL MACF1 MACROD1 MAN1A1 MAN1A2 MAP3K10 MAP3K14 MAP3K5 MAP4K2 MAP6D1 MAPK8IP2 MAPRE1 MARF1 MARK1 MARK4 MAST3 MAT2A MATK MB MCM6 MED26 MEGF11 MEGF6 MEP1A MESP2 MFAP4 MGAT4C MGMT MICALL2 MIDEAS MIGA1 MIOX MIS18BP1 MISP MLIP MMEL1 MMP14 MMP28 MOB1A MPL MRFAP1L1 MRM3 MRPL23 MSRB1 MST1R MT1G MTA1 MTMR12 MTMR9 MUC21 MUC6 MVB12B MX2 MXD4 MYADML2 MYH4 MYH6 MYH8 MYO18B MYO3A MYORG MYT1 NAXD NBEAL1 NCAM2 NCKAP5L NCR2 NDNF NDST1 NDUFB10 NDUFB8 NDUFS6 NECTIN1 NEK10 NEURL1B NEURL3 NFE2L3 NID2 NINJ2 NKAPL NKPD1 NKX2-8 NLGN2 NOB1 NOCT NOL11 NOL12 NOL9 NOTCH4 NPDC1 NRIP2 NRN1L NSUN4 NTAN1 NTF3 NTN4 NUP153 NWD1 NXNL1 NYAP1 NYNRIN OAF OAT OPRD1 OSR1 OTUD7A OTX1 OVOL1 OXT P2RY1 PABPC1L PADI1 PADI3 PADI4 PADI6 PAFAH1B1 PAFAH2 PALM3 PANK4 PAQR8 PARP10 PARP11 PARP12 PARP8 PAX1 PAX7 PCBP1 PCIF1 PCNX2 PCNX4 PDE12 PDE1B PDE3A PDILT PDZD8 PEAR1 PEBP4 PELI2 PER3 PET117 PGBD5 PGLYRP2 PGLYRP4 PHACTR1 PHLDA1 PHLPP1 PIAS2 PIEZO1 PIK3R5 PIK3R6 PIRT PITPNM2 PITX1 PIWIL1 PKNOX2 PLA2G5 PLAC8L1 PLCE1 PLCH2 PLCXD3 PLEKHA8 PLEKHF1 PLEKHF2 PLEKHM3 PLLP PLOD1 PLPP7 PLSCR3 PLXDC2 PLXND1 PMAIP1 PMEL PNOC PNPLA2 PNPLA3 PNRC1 PON3 POP7 POU3F3 PPFIA3 PPFIA4 PPP1R10 PPP1R16A PPP1R2 PPP2CA PPT2 PPTC7 PRAMEF5 PRDM11 PRDM2 PRELID3B PRIMA1 PRKAA2 PRKAB1 PRKACA PRKCE PRKCG PRKCH PRKCZ PRKD3 PRKG1 PRMT8 PRND PROX1 PROX2 PRR16 PRR23A PRRC2A PRRC2B PRRT4 PRSS1 PRSS16 PRSS22 PRSS50 PRTN3 PSD2 PSG2 PSMB2 PSMC1 PSMD1 PSMD6 PSME4 PSPN PTCD1 PTCD2 PTCHD4 PTDSS2 PTGER2 PTGIS PTGS2 PTH PTPN9 PTPRE PZP R3HCC1L R3HDM4 RAB12 RAB17 RAB33B RAB40B RAB40C RAB5B RAB7A RAD54L2 RADIL RAF1 RAI1 RALB RALGAPA2 RAMP3 RANBP1 RASA3 RASD2 RASSF9 RAVER2 RB1 RBFOX3 RBM4 RBMS2 RBP3 RCL1 RCN3 RCSD1 RCVRN RELB RFTN1 RGL1 RHBDL3 RHEB RHOD RILPL1 RIN1 RIPK4 RMDN3 RNF150 RNF220 RNF26 RNPEPL1 ROCK2 ROR2 RORA RPH3AL RPL37 RPLP2 RPS24 RPS5 RPS6KA1 RSPH6A RTL6 RTP1 RUBCNL RXRB RYBP S100A12 SACK1E SACK1H SAG SALL2 SAMD14 SAMM50 SART1 SBK2 SCAND3 SCHIP1 SCN10A SCN8A SCRT1 SCRT2 SDHAF1 SDK2 SELENOI SELENOW SEMA4F SEPHS1 SEPTIN4 SERTAD2 SESN2 SFMBT2 SFSWAP SFXN2 SGMS1 SGMS2 SGPP2 SH2B2 SH2B3 SH3BP4 SH3PXD2A SH3PXD2B SH3RF3 SH3TC1 SHANK1 SHANK2 SHANK3 SHCBP1 SHFL SIN3A SIX5 SKI SLC12A7 SLC12A8 SLC19A1 SLC1A7 SLC20A1 SLC20A2 SLC22A15 SLC22A2 SLC25A18 SLC25A23 SLC26A1 SLC2A12 SLC30A1 SLC35D1 SLC35F3 SLC39A2 SLC43A2 SLC44A2 SLC44A4 SLC45A4 SLC49A3 SLC51A SLC51B SLC6A18 SLC6A19 SLC6A2 SLC6A7 SLC7A1 SLC7A4 SLC9D1 SLIT1 SLIT3 SLMAP SLX4 SMAD3 SMARCA5 SMCHD1 SMCO1 SMCP SMDT1 SMIM24 SMYD3 SNED1 SNRNP200 SNTB1 SNTG1 SNTG2 SNX13 SNX27 SNX29 SNX8 SOCS6 SOD1 SORCS2 SP6 SPATA18 SPATA33 SPEG SPIDR SPINDOC SPOCK1 SPON1 SPOPL SPRR1A SPRR1B SPRR2A SPRR2B SPRR2D SPRR2E SPRR2F SPRR2G SPRR4 SPSB1 SPTBN2 SPTBN5 SRP68 SRP72 SRRD SRRM1 SSC4D SSU72 ST3GAL4 ST8SIA2 STIM1 STK10 STK11 STK24 STK39 STOML2 STOX2 STPG1 STX18 STX4 SUGCT SUMO3 SYNGAP1 SYT9 SYTL3 TAC3 TADA3 TAF8 TALDO1 TAMALIN TARM1 TATDN2 TBATA TBC1D10A TBC1D16 TBC1D4 TBCD TBKBP1 TBL2 TBX15 TBXT TCERG1L TDP2 TEAD1 TEKTL1 TENM2 TENT4A TFAP2A TFAP2B TFPI2 TFR2 TG THEM6 THY1 TIGIT TMBIM4 TMCC2 TMEM100 TMEM115 TMEM125 TMEM132E TMEM156 TMEM167B TMEM184A TMEM184C TMEM209 TMEM223 TMEM243 TMEM26 TMEM263 TMEM268 TMEM52B TMEM53 TMPRSS13 TMT1A TMTC2 TNC TNFRSF13B TNFSF9 TNNC2 TNNI3 TNP1 TNR TNRC18 TOM1L1 TOMM20L TOP1MT TOX TP73 TPCN2 TPST1 TRAPPC12 TRARG1 TRIM27 TRIM29 TRIM44 TRIML1 TRIP12 TRIP6 TRIT1 TRPM8 TSBP1 TSC22D4 TSFM TSPAN18 TSPAN2 TSPAN31 TSPEAR TTBK2 TTC12 TTC28 TTC39C TTYH2 TTYH3 TUBB3 TUBGCP3 TULP1 TXNRD1 UACA UBALD1 UBAP2 UBE2B UBE2U UBE3A UBE3C UBE3D UBL3 UBR4 UGDH ULK1 UNC5A UNC5D UNK UNKL UPF1 USH2A USP29 USP31 USP42 USP43 UXS1 VANGL2 VAX2 VENTX VIPR2 VIT VPS4B VSTM4 VSX2 VWA3B WASF3 WDFY3 WDFY4 WDR18 WDR20 WDR5 WDR70 WDR90 WEE1 WFDC2 WFIKKN1 WHR1 WIPF2 WNK4 WNT3 WRAP73 WWC2 XKR4 XKR6 XPO4 XPO6 XYLT1 YARS2 YIF1A YOD1 YTHDF1 YWHAQ ZBED4 ZBED8 ZBTB12 ZBTB20 ZBTB34 ZBTB7A ZC3H12A ZC3H4 ZCCHC14 ZCCHC24 ZCWPW2 ZDHHC18 ZDHHC5 ZFP36L1 ZFPM1 ZFYVE28 ZKSCAN1 ZMIZ1 ZNF175 ZNF232 ZNF296 ZNF300 ZNF304 ZNF311 ZNF318 ZNF331 ZNF341 ZNF391 ZNF394 ZNF395 ZNF408 ZNF423 ZNF443 ZNF445 ZNF469 ZNF485 ZNF521 ZNF536 ZNF560 ZNF574 ZNF579 ZNF598 ZNF618 ZNF629 ZNF654 ZNF69 ZNF710 ZNF717 ZNF747 ZNF764 ZNF77 ZNF770 ZNF786 ZNF799 ZNF827 ZNF835 ZNF839 ZNHIT1 ZSCAN10 ZSCAN2 ZSWIM5

Column: 41467_2025_58128_MOESM4_ESM.xlsx-Supplementary_Data_2-Unnamed_37
Genes (1775): A2M AADAT ABCA7 ABCB4 ABCC2 ABCD4 ABHD14B ABHD3 ABI2 ABLIM1 ABTB2 ACAD9 ACHE ACOT2 ACOT7 ACOX3 ACSL1 ACSM5 ACTA1 ACTB ACTN4 ACTR3 ACTR3C ACVR1B ACVRL1 ACY3 ADAM12 ADAM7 ADAM8 ADAMTS10 ADAMTS14 ADAMTS2 ADAMTSL1 ADAMTSL2 ADAT3 ADCY9 ADCYAP1R1 ADD3 ADORA2A ADPGK ADRA1A AFF1 AFF3 AGAP1 AGBL2 AGBL5 AGFG1 AGPAT1 AGPAT4 AGRN AHCY AHR AIP AIPL1 AKAP5 AKT2 ALCAM ALDH18A1 ALDH2 ALDH7A1 ALDOA ALG9 ALK ALKBH2 ALOXE3 ALPK1 ALX1 AMBP AMN1 AMPH ANGPTL6 ANK1 ANKRD11 ANKRD28 ANKRD50 ANKRD55 ANO8 ANO9 ANXA11 ANXA4 ANXA9 AP1AR AP2A2 AP2B1 AP3B1 APBA2 APBB3 APC APLNR APLP2 APOB APOF APOL3 APP AQP2 AQP4 ARCN1 ARF4 ARFGEF1 ARFGEF2 ARFRP1 ARG2 ARHGAP15 ARHGAP20 ARHGAP22 ARHGDIA ARHGEF11 ARID1B ARL15 ARMC2 ARRB1 ARRB2 ASAP2 ASB18 ASL ASTN1 ASXL1 ATAD3A ATF3 ATF4 ATF7 ATG10 ATG16L2 ATG2B ATL1 ATM ATP2B2 ATP2B4 ATP6V0A1 ATP6V1B1 ATP6V1C1 ATP8B3 ATP9B ATXN1 AUH AURKC AXIN1 B3GALNT1 B3GALNT2 B3GALT1 B4GALT5 BAG3 BAIAP2L1 BAIAP3 BANP BBS10 BBX BCAR3 BCAS4 BCL11A BCL11B BCL2L10 BCL9 BCLAF1 BIRC6 BLOC1S2 BLVRA BMS1 BNC1 BNIP3L BOLA1 BRD10 BRD2 BRD4 BRI3 BRSK1 BST2 BTF3 BTNL9 C10orf120 C10orf62 C14orf132 C15orf40 C16orf78 C19orf44 C1QTNF1 C1orf146 C1orf159 C1orf87 C3orf52 C5orf58 C6orf89 C8B C9orf78 CA1 CA3 CA7 CACHD1 CACNB2 CACNG4 CACNG6 CACYBP CADM2 CADPS CALCB CALM2 CAMK1D CAMK1G CAMKK2 CAMSAP1 CAMTA1 CANT1 CANX CAPN12 CAPN13 CAPN2 CAPS CARD14 CARHSP1 CASP8 CASZ1 CCDC116 CCDC144A CCDC157 CCDC27 CCDC40 CCDC57 CCHCR1 CCL1 CCL11 CCL13 CCL2 CCL7 CCL8 CCNC CCND1 CCND2 CCNY CCT7 CD164 CD226 CD276 CD300C CD300LF CD52 CD79B CDC42BPA CDC42BPG CDCA4 CDH12 CDH17 CDH18 CDH3 CDK11B CDK15 CDK18 CDK3 CDK5 CDK6 CDKN2C CDX1 CELSR2 CFD CFTR CGB2 CHADL CHCHD6 CHD3 CHRFAM7A CHST1 CHST15 CHST6 CHST9 CHSY1 CILP2 CIMIP1 CIRBP CKAP4 CKAP5 CLASP1 CLCN6 CLCN7 CLDN14 CLDN7 CLEC2B CLIC3 CLPB CLPTM1L CLRN1 CLRN3 CLSTN1 CMKLR1 CMYA5 CNOT1 CNPY1 CNTN2 CNTN4 COIL COL12A1 COL13A1 COL1A2 COL21A1 COL22A1 COL25A1 COL27A1 COL4A1 COL5A1 COL6A1 COL6A3 COMP COPB1 COPS8 CORO6 COX18 COX5B COX7C CPD CPEB3 CPNE1 CPT1C CR2 CRAT CRCT1 CREB5 CREBBP CREG1 CRHR1 CRIP2 CRK CRLF3 CRLS1 CROCC CRTAC1 CRTC1 CRYBA2 CS CSF3R CSMD1 CSMD2 CSNK2A1 CST1 CTBP1 CTDSP2 CTDSPL CTNND2 CTNS CTTN CTTNBP2NL CUX1 CUX2 CUZD1 CXADR CXCL12 CXCR4 CYB561 CYB561D1 CYLD CYP1B1 CYP26B1 CYP7B1 CYS1 CYTH4 DAB1 DACT2 DAG1 DAXX DCAF4 DCAF4L2 DCAF8 DCD DCLK3 DCLRE1A DCTN1 DCTN4 DCUN1D1 DCUN1D2 DDAH1 DDAH2 DDR1 DDX4 DDX47 DDX55 DEAF1 DEF6 DEGS1 DEK DENND3 DGCR6L DGCR8 DGKQ DGKZ DHRS7C DIDO1 DIP2C DIRAS3 DKK3 DLC1 DLD DLGAP4 DLST DLX5 DMAP1 DMBT1 DMRTB1 DMTF1 DNER DOCK2 DOCK4 DOCK9 DPP6 DRAM2 DRC11 DSCAML1 DSE DSTN DTNB DUSP1 DUSP6 DUSP7 DVL1 DYNC1H1 DYRK4 DYSF DZIP1L EBF2 EBF3 ECHDC1 EDC3 EEF1B2 EFCAB3 EFCAB8 EFS EGFLAM EGLN1 EHD4 EIF3H ELANE ELAVL2 ELF3 ELOVL3 ELOVL4 EMB ENOX1 EPB41L1 EPB41L4A EPCAM EPHA6 EPHA8 EPHB1 EPHX1 EPN2 EPS8L1 ERBB3 ERC2 ERCC1 ERG ERI3 ERICH1 ESRP2 ESRRA ESRRB ESYT2 ESYT3 ETS1 ETV3 ETV6 EXOC3 EXOC7 EXOSC3 EXTL3 EYA4 F10 F2 F3 FADS3 FAH FAM107B FAM114A1 FAM13B FAM167B FAM171A2 FAM174A FAM24B FAM53B FANK1 FASTK FAT3 FBF1 FBL FBLN7 FBN1 FBRSL1 FBXL12 FBXL16 FBXL19 FBXO31 FBXO47 FGF11 FGF23 FGF6 FGFBP1 FGFR2 FGFR4 FGFRL1 FHL2 FHOD1 FIBIN FIG4 FIGNL1 FKBP10 FKBP1B FKBP4 FLNB FLRT2 FMN1 FMN2 FMOD FN3KRP FNBP1L FNBP4 FNDC5 FNDC7 FNIP1 FNIP2 FOSB FOSL1 FOXA1 FOXF2 FOXG1 FOXH1 FOXI1 FOXI2 FOXJ3 FOXK1 FOXN3 FOXO3 FOXP1 FRG1 FRMD4A FRMD4B FRMD8 FUBP1 FURIN FUZ FZD10 FZD5 FZD8 FZR1 G0S2 G3BP1 GAB4 GABBR2 GABPA GABRD GALM GALNT14 GALNT2 GALNT5 GALNT6 GALNT8 GALNT9 GAS1 GAS7 GCNT2 GDI2 GDNF GDPD5 GFI1 GFI1B GFRA2 GFRA3 GGA2 GHRHR GHRL GJA4 GJB3 GJB4 GJC2 GK GLCCI1 GLI2 GLI4 GLP1R GLP2R GLRA1 GMCL1 GMEB1 GMIP GML GNG2 GNG4 GP5 GPC2 GPC6 GPD1 GPN1 GPR107 GPR151 GPR157 GPR176 GPR26 GPR39 GPR78 GPS2 GPT GPX1 GRAMD1B GRB2 GREB1 GREB1L GRHL2 GRHL3 GRID1 GRID2 GRIK3 GRIN1 GRIN2A GRIN2D GRIP1 GRM4 GSC GSG1L GTF2A1L GTF2H1 GTF3A GTF3C1 GTF3C3 GTF3C6 GZMM HAAO HAS1 HAX1 HCLS1 HCN4 HDAC11 HDAC4 HECTD1 HELZ HERPUD1 HERPUD2 HES1 HEXB HGS HHEX HIC2 HIPK4 HIVEP3 HK1 HK3 HLX HMGA2 HMGCS1 HMGN1 HNRNPH1 HNRNPR HNRNPUL1 HOXA1 HOXA10 HOXA13 HOXA3 HOXA4 HOXA5 HOXA6 HOXA7 HOXA9 HOXB1 HOXB2 HOXB3 HOXB6 HOXC9 HOXD10 HPN HS3ST3A1 HSD11B1 HSD11B2 HSD17B1 HSD17B14 HSP90AA1 HSPA2 HSPA4 HTATIP2 HTR3B ICMT IDE IDO2 IER3 IFI27 IFNGR2 IGF1R IGF2BP3 IGF2R IGFALS IGFBP5 IGSF21 IKZF1 IL1A IL22RA1 IL23A IL27 IL33R IMPACT IMPDH1 INPP5A INPP5F INSC INSR INTS6 IPO9 IQCE IQGAP2 IQGAP3 IQSEC1 IQSEC3 IRAK2 IRF2BP2 IRF5 IRF6 IRF8 IRX2 IRX3 IRX4 ISL1 ISM2 ISOC2 ITGAD ITGAE ITGAL ITGAX ITGB1BP1 ITM2C ITPR2 IVL IWS1 JAKMIP3 JARID2 JMY KALRN KATNB1 KAZALD1 KCNC1 KCND3 KCNG1 KCNJ11 KCNJ12 KCNJ14 KCNJ16 KCNJ2 KCNK1 KCNMA1 KCNN3 KCNQ1 KCNS3 KCTD1 KCTD15 KDM2B KDM4A KDM4B KIAA1217 KIF15 KIF19 KIF1B KIF21B KIF25 KIF26B KIF2A KIF6 KIFC3 KIRREL3 KLF17 KLHDC1 KLHDC2 KLHDC4 KLHDC7A KLHDC8A KLHDC9 KLHL21 KLHL27 KLHL31 KLHL36 KLHL5 KNCN KNDC1 KPLCE KPRP KREMEN1 KRIT1 KRT1 KRT2 KRT3 KRT4 KRT5 KRT6A KRT6B KRT6C KRT7 KRT71 KRT72 KRT73 KRT74 KRT75 KRT76 KRT77 KRT78 KRT79 KRT81 KRT82 KRT83 KRT84 KRT85 KRT86 KRT9 KSR1 KSR2 L3MBTL4 LAG3 LAMA5 LAMP3 LARP1B LARP6 LARS2 LCE1A LCE1B LCE1C LCE1E LCE1F LCE2B LCE2D LCE5A LCE6A LCP2 LDHD LDLRAP1 LEF1 LEMD2 LEPR LGALS1 LGI3 LGI4 LHPP LHX2 LIAS LIFR LIMCH1 LMAN1L LMAN2 LMTK3 LMX1B LNX1 LOXL1 LPAR2 LPCAT1 LPCAT2 LPIN2 LPP LRAT LRFN2 LRP3 LRP5 LRRC18 LRRC2 LRRC49 LRRC55 LRRC61 LRRC8E LRRFIP1 LRRFIP2 LRRK1 LRRN2 LRRN4CL LSP1 LSR LTBP3 LTBP4 LXN LY6H LYNX1 LYPD1 MACF1 MACROD1 MAD1L1 MAD2L2 MAEA MAFF MAFG MAN1A1 MAN1A2 MANBAL MAP2K5 MAP3K10 MAP3K14 MAP3K5 MAP4 MAP4K1 MAP4K2 MAP6D1 MAPK8IP2 MAPK8IP3 MAPKBP1 MAPRE1 MARK1 MARK2 MARK4 MASP1 MAST3 MAT2A MATK MATR3 MB MBP MCF2L MCM6 MDH1B MED15 MED24 MED26 MEGF11 MEGF6 MEP1A MESP2 METTL9 MFAP4 MFNG MFSD1 MGAT1 MGAT4C MGMT MICALL2 MIER1 MIOX MLH1 MMEL1 MMP14 MNX1 MOCS2 MPDU1 MPL MRAP MRFAP1L1 MRGPRF MRPL23 MRPL52 MRPS11 MRPS34 MRPS6 MS4A1 MSI2 MSL2 MST1R MT1G MTA1 MTHFSD MTMR12 MTMR9 MUC17 MUC4 MUC6 MX2 MXD4 MYADML2 MYBBP1A MYH11 MYH4 MYH6 MYH8 MYLK MYO18B MYO3A MYO9A MYOCD MYT1 NBEAL1 NCAM2 NCKAP5 NCKAP5L NCOR2 NCR2 NDST1 NDUFA13 NDUFB10 NDUFB8 NDUFS6 NEIL1 NEK10 NEU4 NEURL1B NEURL3 NFASC NFATC3 NFE2L3 NFYC NICN1 NID2 NIN NINJ2 NKAIN3 NKAPL NKPD1 NKX2-5 NKX2-8 NLGN2 NOB1 NOL11 NOL9 NOSIP NOTCH4 NPDC1 NPPB NPTN NR2F2 NR3C1 NRIP2 NRN1L NRXN2 NSD1 NSMAF NSUN4 NTAN1 NTF3 NTN4 NUP153 NWD1 NYNRIN OAF OAS2 OAT ODF2L OGDHL OLAH OPRD1 OSBPL8 OSCP1 OSR1 OTUB1 OTUD7A OTX1 OVOL1 OXT P2RY1 P4HA1 PABPC1L PACRG PACS2 PADI1 PADI3 PADI4 PAFAH1B1 PAFAH2 PALLD PALM PALM3 PAN2 PANK4 PANX2 PAPSS2 PAQR8 PARD3B PARP10 PARP11 PARP12 PARP8 PARVB PARVG PAX1 PAX3 PAX7 PC PCBP1 PCBP4 PCDHGA4 PCIF1 PDE10A PDE12 PDE1B PDE3A PDE4C PDE6B PDE9A PDPN PDZD8 PEAR1 PEBP4 PELI2 PER3 PET117 PFKFB3 PGBD5 PGLYRP2 PGLYRP4 PHACTR1 PHLDA1 PHLPP1 PHYHIP PI4KB PIAS2 PIK3R5 PIP5KL1 PIRT PITPNC1 PITPNM2 PITX1 PIWIL1 PIWIL2 PKNOX2 PLA2G2A PLA2G4F PLA2G5 PLA2G6 PLAC8L1 PLAT PLCE1 PLCH2 PLCXD3 PLD1 PLD3 PLEKHA8 PLEKHF1 PLEKHF2 PLEKHG6 PLEKHM3 PLLP PLOD1 PLSCR3 PLXDC2 PLXND1 PMAIP1 PMEPA1 PNOC PNPLA2 PNPLA3 PNRC1 PODXL POLR3H POMC PON3 POP4 POP7 POU6F2 PPFIA3 PPFIA4 PPM1G PPM1M PPP1R12B PPP1R13L PPP1R16A PPP1R2 PPP2CA PPP4R4 PPTC7 PRDM11 PRDM15 PRDM16 PRDM2 PRDM4 PRELP PRIMA1 PRKAA2 PRKAB1 PRKACA PRKCB PRKCE PRKCG PRKCH PRKCZ PRKD3 PRKDC PRKG1 PRMT8 PRND PROX1 PROX2 PRR16 PRR23A PRR5 PRRT4 PRSS16 PRSS22 PRTN3 PRX PSD2 PSG2 PSMA8 PSMB2 PSMC1 PSMD1 PSMD12 PSMD6 PSME4 PSPH PSPN PTCD1 PTCD2 PTDSS2 PTGER2 PTGES2 PTGIS PTGS2 PTH PTK2B PTP4A3 PTPN9 PTPRE PTPRN2 PTPRS PTPRU PUF60 PXN PYCR1 PYHIN1 PYROXD2 PZP QTMAN RAB11FIP1 RAB12 RAB17 RAB23 RAB33B RAB35 RAB40B RAB40C RAB5B RAB7A RABEP1 RAD54L2 RADIL RAF1 RAI1 RALB RALGAPA2 RAMP3 RANBP1 RARG RASA3 RASD2 RASGRF1 RASGRP2 RASSF1 RASSF9 RAVER2 RB1 RB1CC1 RBM19 RBM24 RBM39 RBM4 RBMS2 RBMS3 RBPJ RCL1 RCN3 RCOR3 RCSD1 RCVRN RDH13 REC8 RELB REPIN1 RERE RFTN1 RFX2 RFX3 RFX5 RGL1 RGMA RHBDL3 RHBG RHEB RHOBTB2 RHOD RILPL1 RIN1 RIPK4 RNF13 RNF150 RNF182 RNF220 RNF26 RNF41 RNLS RNPEPL1 ROCK2 ROR1 ROR2 RORA RPH3AL RPL18 RPL31 RPL36 RPL37 RPLP1 RPLP2 RPS24 RPS29 RPS5 RPS6KA1 RPS6KA2 RPTOR RREB1 RRP1B RSPH6A RTN3 RTP1 RUNX2 RWDD2A RXRB RYBP RYR1 S100A12 S100A4 SACK1E SACK1H SAG SALL2 SAMD10 SAMD14 SAMD4A SAMM50 SART1 SBK2 SCARB1 SCHIP1 SCN10A SCN8A SCNN1D SCRT2 SCUBE2 SDHAF1 SDK2 SEC14L1 SEC24C SEMA4F SENP2 SEPHS1 SERPINE2 SERTAD2 SESN2 SET SFMBT2 SFTPA1 SFXN2 SGMS1 SGMS2 SGPP2 SH2B2 SH2B3 SH3BP4 SH3D19 SH3PXD2A SH3PXD2B SH3RF3 SH3TC1 SH3YL1 SHANK1 SHANK2 SHANK3 SHC1 SHCBP1 SIGIRR SIGLEC11 SIL1 SIN3A SIRAL2 SIRT6 SIVA1 SIX5 SKAP1 SKI SLAMF9 SLC12A4 SLC12A7 SLC12A8 SLC18A1 SLC19A1 SLC1A3 SLC1A5 SLC1A7 SLC20A1 SLC20A2 SLC22A15 SLC22A2 SLC24A1 SLC25A18 SLC25A21 SLC25A23 SLC25A29 SLC26A1 SLC29A1 SLC2A12 SLC2A9 SLC30A1 SLC35D1 SLC35F3 SLC38A10 SLC39A10 SLC39A2 SLC39A4 SLC43A2 SLC44A2 SLC45A4 SLC5A10 SLC6A15 SLC6A16 SLC6A18 SLC6A19 SLC6A2 SLC6A7 SLC7A1 SLC7A4 SLC9D1 SLCO3A1 SLIT1 SLIT3 SLMAP SMAD2 SMAD3 SMAD6 SMAP1 SMARCA5 SMCHD1 SMG5 SMG6 SMPDL3B SMURF1 SMYD3 SNCA SNED1 SNRNP200 SNTB1 SNTG1 SNTG2 SNUPN SNX13 SNX18 SNX20 SNX27 SNX29 SNX8 SOCS6 SOD1 SORBS2 SORBS3 SORCS2 SP1 SP6 SPACA4 SPATA13 SPATA18 SPDYA SPEG SPINT2 SPMIP8 SPOCK1 SPOPL SPRR1A SPRR1B SPRR2A SPRR2B SPRR2D SPRR2E SPRR2F SPRR2G SPRR3 SPSB1 SPTBN2 SPTBN5 SQSTM1 SRP68 SRP72 SRP9 SRR SRRD SRRM1 SS18 SSBP3 SSU72 ST3GAL1 ST3GAL3 ST3GAL4 ST6GAL2 ST8SIA2 STAC2 STAT3 STIM1 STK10 STK11 STK24 STK31 STK39 STMN1 STOML2 STOX2 STRADB STX18 STX4 STXBP1 SULF2 SULT2B1 SUMO3 SUSD4 SYNGAP1 SYT14 SYT15 SYT9 SYTL3 TAC3 TADA3 TAF8 TALDO1 TAPBPL TATDN2 TBC1D10A TBC1D16 TBC1D4 TBCCD1 TBCD TBKBP1 TBL2 TBX1 TBX15 TBX3 TCERG1L TCF12 TCF21 TCF7L2 TCL1B TCP11 TEAD1 TEAD4 TEKTL1 TEX12 TEX14 TFAP2A TFAP2B TFDP1 TFPI2 TFR2 TG THRA THUMPD2 THY1 TIGIT TJAP1 TLE2 TM2D3 TMBIM4 TMCC2 TMEM100 TMEM107 TMEM115 TMEM125 TMEM132E TMEM138 TMEM156 TMEM167B TMEM184A TMEM184C TMEM201 TMEM209 TMEM223 TMEM26 TMEM53 TMIE TMPRSS13 TMT1A TMTC2 TNC TNFRSF13B TNFSF9 TNIP2 TNK2 TNNC2 TNNI3 TNNT1 TNR TNRC18 TOM1L1 TOMM20L TOP1MT TOX TP53 TP53I11 TP73 TPCN2 TPST1 TRAF3 TRAK1 TRAPPC9 TREML2 TRIM24 TRIM27 TRIM29 TRIM33 TRIM44 TRIM7 TRIM9 TRIML1 TRIOBP TRIP12 TRIP6 TRIT1 TRPM8 TRPV4 TSC22D4 TSEN2 TSFM TSPAN14 TSPAN18 TSPAN2 TSPAN31 TSPAN4 TSPAN9 TSPYL1 TSSK6 TSTD2 TTBK2 TTC12 TTC28 TTC39C TTLL10 TTLL6 TTYH2 TTYH3 TUBB3 TUBGCP2 TUBGCP3 TULP1 TXNL4B TXNRD1 UACA UBAP2 UBE2B UBE2I UBE2J2 UBE2Q2 UBE2U UBE3A UBE3C UBL3 UBQLN1 UBR4 UCK1 UFSP1 UGDH UGT1A10 UGT1A6 ULK1 UNC45B UNC5A UNC5D UNK UNKL UPF1 UPF2 USH1C USH2A USP29 USP31 USP4 USP42 USP43 UXS1 VANGL2 VAPA VAV2 VAX1 VDAC3 VENTX VHL VIPR2 VIT VPS13D VPS28 VPS4B VPS53 VSX2 VWA3B VWA5A WASF3 WDFY3 WDFY4 WDR18 WDR20 WDR26 WDR5 WDR70 WDR90 WEE1 WFDC2 WFIKKN1 WHR1 WIPF2 WNK4 WNT3 WT1 WWC2 WWP2 XKR4 XKR6 XPNPEP1 XPO4 XPO6 XYLT1 YARS2 YIF1A YOD1 YTHDF1 YWHAQ ZBED4 ZBTB12 ZBTB20 ZBTB34 ZBTB7A ZC3H10 ZC3H12A ZC3H14 ZC3H4 ZCCHC14 ZCCHC24 ZCWPW2 ZDHHC18 ZDHHC5 ZEB2 ZFHX3 ZFP36L1 ZFP91 ZFPM1 ZFYVE28 ZKSCAN1 ZMIZ1 ZMIZ2 ZMYM2 ZMYM5 ZMYND8 ZNF175 ZNF219 ZNF232 ZNF281 ZNF296 ZNF300 ZNF304 ZNF318 ZNF331 ZNF33A ZNF341 ZNF365 ZNF391 ZNF394 ZNF395 ZNF408 ZNF423 ZNF443 ZNF445 ZNF469 ZNF485 ZNF502 ZNF513 ZNF521 ZNF536 ZNF560 ZNF574 ZNF579 ZNF598 ZNF618 ZNF629 ZNF648 ZNF652 ZNF654 ZNF69 ZNF692 ZNF710 ZNF717 ZNF740 ZNF747 ZNF764 ZNF77 ZNF770 ZNF786 ZNF799 ZNF827 ZNF835 ZNF837 ZNF839 ZNHIT1 ZSCAN10 ZSCAN2 ZSWIM5

Column: 41467_2025_58128_MOESM4_ESM.xlsx-Supplementary_Data_2-Unnamed_87
Genes (64): ATF2 BCL11A BCL3 BHLHE40 CBX3 CEBPB CHD1 CHD2 CTCF E2F6 EBF1 ELF1 ELK1 ELK4 EP300 EZH2 FOSL2 FOXA1 FOXA2 FOXM1 FOXP2 GATA1 GATA3 HDAC1 HMGN3 HNF4A IKZF1 KDM5B MAZ MBD4 MEF2A MTA3 MYBL2 MYC NANOG NFATC1 NFIC NFYB NR2F2 POU2F2 POU5F1 RBBP5 REST RUNX3 RXRA SETDB1 SIN3A SMARCC1 SPI1 STAT1 STAT3 SUZ12 TAF1 TBP TCF12 TCF7L2 TEAD4 UBTF USF1 WRNIP1 YY1 ZBTB7A ZEB1 ZNF263
